Paper: PMC8307615
Source: Rummagene, which extracts columns of genes from supplementary tables. Genes are given as human symbols even where the study used another organism, and not in the table's order.

Column: pnas.2105803118.sd03.xlsx-Dataset_S3-Dataset_S3_-_Genes_differentially_expressed_in_lymph_nodes_following_Isolated_SIP_vs_Juvenile-partnered_SIP
Genes (781): A1CF ABHD12 ABHD15 ABHD16A ACAD8 ACAP1 ACE ACLY ACRBP ACSF3 ACTA2 ACTN4 ACTR6 ADAMTS6 ADCY7 ADD1 ADD3 ADGRE5 ADGRL4 AFF3 AGPAT3 AHDC1 AHNAK AKAP1 AKAP12 AKNA ALAS1 ALDH1A1 ALDH6A1 AMIGO1 AMMECR1 AMMECR1L AMOTL1 ANKRD13A ANKRD16 ANTXR2 APOBEC3A APRT ARFGEF2 ARFRP1 ARHGAP11A ARHGAP17 ARHGAP25 ARHGAP6 ARHGAP8 ARHGDIA ARHGEF10 ARL4A ARSA ASAH1 ASCC3 ASL ATAD5 ATF2 ATG101 ATG14 ATL2 ATP11B ATP5F1C ATP6V1E1 ATP8A2 AURKAIP1 AVL9 B3GALT6 BAG1 BATF BATF3 BBIP1 BCAR3 BDH2 BICC1 BIN1 BLVRB BMPR1A BMPR1B BOD1L1 BRK1 BSCL2 BTG3 C1QC C2CD2 C7 CABIN1 CACNB1 CACTIN CAMP CAPZA2 CARD6 CARM1 CARNMT1 CASTOR1 CAT CC2D1B CCAR2 CCDC107 CCDC137 CCDC152 CCDC3 CCDC85B CCDC88C CCL17 CCL19 CCR4 CD164 CD2 CD2BP2 CDC16 CDC42 CDC42EP3 CDC45 CDC6 CDH2 CDKL5 CDKN1A CEP104 CEP19 CEP57L1 CEP68 CERK CFAP53 CHD6 CHERP CHFR CHST15 CHTOP CLDN5 CLDND2 CLEC10A CLEC4G CLIC2 CLN3 CMTM3 CNN2 CNOT4 CNTROB COG4 COG5 COL15A1 COL4A3 COMMD10 COPS8 COQ10B COX7A2L CPD CPSF2 CPSF6 CREBRF CRISPLD2 CRYL1 CSF1R CSPG5 CSRP1 CTDSP2 CTF1 CTNNA1 CTNND1 CTTNBP2NL CWC15 CXCR4 CYFIP2 CYP2R1 CYREN CYRIA CYSLTR1 DAB2 DALRD3 DAPP1 DBP DCUN1D2 DDX3Y DDX54 DENND2B DHRS7 DHX32 DMTF1 DNAJC25 DNASE1 DOCK10 DPH7 DPT DPYSL2 DRAP1 DRG2 DSTYK DUS4L DUSP14 DUSP23 DVL1 DYNLL2 DYNLRB2 DZIP1 EAPP EBI3 ECI1 EDAR EEF2KMT EFCAB11 EGR1 EIF4EBP3 EIF5 ELK3 EMC10 EMILIN2 ENG ENOPH1 EPHA7 EPM2A EPN1 EPS8L2 ERAP1 ESS2 ESYT2 ETHE1 EVL EWSR1 EXOC4 EXOC7 EXOSC10 EXOSC6 EYA1 FAM110C FAM120AOS FAM151B FAM174B FAM222A FAM53A FANCB FAXDC2 FBXO25 FBXO44 FBXW11 FBXW2 FBXW7 FDXR FERMT2 FGFR1 FHL2 FHOD1 FKBP9 FLNA FOLR2 FOXC1 FRG1 FRMD4A FZD10 GABRA5 GAK GAL GALE GALNT18 GALNT2 GDAP2 GFM1 GGCX GGH GIT1 GLMP GNA11 GNA12 GNG3 GPATCH4 GPER1 GPN2 GPR161 GPR63 GPRASP1 GPX8 GRAMD1A GRK3 GRPEL1 GSK3B GTF2E1 GUCY1A1 GUK1 HACD4 HAUS7 HDGF HEBP1 HELZ2 HERC4 HIBCH HIF1AN HMGB3 HMGN2 HMGN5 HNRNPL HOXA3 HPCAL1 HPS6 HSD17B11 HSPA14 HSPB8 HSPH1 HTRA1 HUWE1 HYAL2 IARS2 ICAM3 IDUA IFFO2 IFT52 IGF1R IGF2R IKBKB IL34 ILK ING3 INO80D INSR IPO7 IQSEC1 IRAK3 IRF1 IRF3 ITCH ITGA1 ITGA10 ITGA7 ITK ITSN2 IVNS1ABP JADE2 JAM3 KANK3 KANSL1 KAT2A KAT7 KAT8 KCNJ10 KCNQ1 KCTD12 KCTD13 KCTD2 KEAP1 KHNYN KIFBP KLC1 KLF5 KLF7 KLHDC10 KLHDC2 KLHL5 KLHL8 LAGE3 LAMTOR2 LAT2 LENG8 LGALS3BP LGMN LIFR LIG3 LIMD1 LIPA LLGL2 LMTK3 LRCH4 LRFN3 LRP12 LRRC1 LRRC58 LRRC70 LRRC8A LRRC8C LSM10 LTBR LVRN LYVE1 MAF MAF1 MAFB MAFF MAGED4B MANSC1 MAP2K6 MAP3K1 MAP7D3 MAPK14 MAPK3 MAPK9 MBTD1 MCOLN2 MCRIP1 MED8 MEPCE METRN METTL14 METTL21A METTL3 MFSD12 MGAT4A MGAT5 MGST3 MIEF2 MIF4GD MKNK2 MMP11 MMP12 MOGAT2 MPC1 MPND MRPL18 MRPL23 MRPL9 MRPS14 MRPS22 MRPS26 MRPS27 MRPS33 MTA3 MTREX MTRR MUSTN1 MVP MXRA7 MYH10 MYL9 MYOF MYSM1 NAP1L2 NCLN NDUFA13 NDUFAF4 NDUFAF8 NDUFV1 NECTIN1 NEDD1 NF1 NFKBID NFRKB NHLRC3 NKG7 NLGN2 NLN NME1 NNAT NOB1 NQO2 NR2F2 NR4A1 NRBP1 NSDHL NSUN2 NTAQ1 NTN4 NUAK2 NUMA1 NUP85 NXF1 OAF OBSL1 OCIAD2 OLA1 OLFM1 OTUB1 PAPLN PAPPA PARK7 PARP14 PARP4 PARVA PCGF1 PCNT PDCD10 PDE8A PDF PDIA4 PEBP4 PECAM1 PEPD PEX26 PGBD4 PGD PHF10 PHF20L1 PHF23 PHKA2 PHPT1 PIEZO2 PIK3CD PKD1 PLAT PLCD1 PLCG1 PLEC PLEKHA4 PLOD3 PLVAP PLXDC2 PM20D2 PMS2 PNMA1 POLG2 POLR1H PPIL2 PPM1G PPP1R12B PPP2CA PPP2CB PPP2R5D PPP4R1 PQBP1 PRKAA1 PRKD2 PROSER1 PRR11 PRR14 PRR35 PRSS57 PRUNE1 PSMA5 PSMB1 PTBP2 PTEN PTMS PTPN11 PTPN23 PTPN6 PTPRCAP PURB PUS10 PUS3 PXYLP1 PYCR2 PYM1 QRSL1 QSER1 RAB1B RAB24 RAB6A RAB7A RABIF RALB RAMP1 RANBP1 RASA1 RASSF9 RBPMS2 RER1 RFC3 RFT1 RFX7 RFXANK RGL2 RGS17 RHOB RHOBTB3 RIC8B RNASE4 RNASEK RNASEL RNF113A RNF115 RNF150 RNF19B RNF215 RNF4 RPGRIP1L RPL36AL RPS19BP1 RPS27A RRM2 RSPRY1 RUVBL2 S100A1 SAFB2 SBF1 SBNO2 SCARB1 SCD SCML4 SCN1B SCNM1 SDHAF3 SDK1 SELENON SEMA4A SENP6 SERINC5 SERPING1 SERPINH1 SERTAD1 SERTAD2 SESN2 SETD3 SF3A1 SF3B1 SH2D6 SH3BP1 SH3GLB1 SHISA3 SHROOM4 SIK2 SIRT7 SIVA1 SKIC3 SLBP SLC12A6 SLC15A3 SLC1A2 SLC23A1 SLC2A5 SLC2A9 SLC30A7 SLC35B2 SLC35D2 SLC35F2 SLC39A9 SLC40A1 SLC4A1AP SLC50A1 SLCO2B1 SMAD1 SMARCAL1 SMG1 SMIM3 SNAPC4 SNPH SNX13 SNX2 SNX9 SOCS4 SORT1 SOWAHD SPATA13 SPATS2L SPIDR SPNS2 SPRYD3 SPSB3 SRP68 SRP72 SSR1 ST8SIA4 STRN3 SULT2A1 SUSD4 SVOPL SYMPK SYNCRIP SZRD1 TACC3 TAF2 TAGAP TANC1 TAPBP TAPT1 TBC1D1 TBC1D5 TBC1D8B TBK1 TBL1Y TBX5 TC2N TCF12 TCF7L2 TCIRG1 TCTN2 TEFM TESK2 TEX261 TEX264 TGFBR3 TGM2 THAP5 THOC5 TIAL1 TIMM10B TIMM17B TLN1 TLR5 TLR7 TMEM102 TMEM128 TMEM170A TMEM175 TMEM201 TMEM216 TMEM254 TMEM35B TMEM39A TMEM50B TMEM63A TMOD4 TMTC3 TMX1 TNFSF13 TNFSF8 TNNI2 TOMM34 TOMM6 TOR1AIP1 TP53RK TPGS2 TPRA1 TPST1 TPST2 TRA2A TRA2B TRAF7 TRAPPC11 TRAPPC14 TRH TRIM32 TRIM34 TRIM44 TRMT11 TRNAU1AP TROAP TSPAN7 TTC39C TTC9C TYW2 UBAP2 UBE2Q1 UBE2W UBE3C UBL7 UBOX5 UBQLN4 UBTF UBXN1 UBXN7 UPRT USP4 UTRN VAMP5 VARS2 VASH1 VCAN VCF1 VEGFA VEZF1 VMA12 VPS16 VPS26A VPS72 VWF WDR45 WDR53 WDR62 WDR75 WDR76 WDR81 WDR89 WDSUB1 WNK4 WWP1 XPO6 XRRA1 XYLT1 YIPF2 YLPM1 ZBTB21 ZBTB43 ZC3H8 ZCCHC9 ZDHHC24 ZFP3 ZNF107 ZNF181 ZNF224 ZNF23 ZNF275 ZNF317 ZNF350 ZNF37A ZNF441 ZNF484 ZNF496 ZNF518A ZNF518B ZNF526 ZNF616 ZNF625 ZNF644 ZNF646 ZNF74 ZNF789 ZP2 ZSWIM4 ZSWIM6

Column: pnas.2105803118.sd01.xlsx-Dataset_S1-Dataset_S1_-_Genes_differentially_expressed_in_peripheral_blood_mononuclear_cells_during_SIP_day_2_vs_baseline
Genes (1440): AAGAB ABCB9 ABCD2 ABI3 ABL2 ABLIM1 ACAD11 ACER2 ACER3 ACSL1 ACSM3 ACTRT3 ADAM19 ADAMDEC1 ADAP2 ADD3 ADGRE5 ADGRG3 ADGRL1 ADM ADNP ADORA2A ADPRH ADTRP AFF2 AFF3 AHDC1 AIF1 AIM2 AIMP1 AK2 AK7 AKAP8L AKAP9 AKT2 AKT3 ALAS2 ALDH1A3 ALDH3B1 ALG13 ALKBH4 ALOX5AP AMMECR1 ANKIB1 ANKLE2 ANKRD11 ANKRD12 ANKRD24 ANKRD33B ANKRD6 ANXA1 ANXA2 ANXA3 ANXA5 AOAH AOPEP AP3D1 AP3M2 APBB3 APEH APLP2 APOBEC3A APOL2 APOL4 APPL1 APRT AQP1 AQP9 ARF5 ARG2 ARGLU1 ARHGAP1 ARHGAP15 ARHGAP17 ARHGAP5 ARHGEF10L ARHGEF18 ARHGEF5 ARIH2 ARL4A ARL8B ARMH2 ARPC1B ARPC2 ARPC5 ARRDC3 ARSJ ASAH1 ASCL2 ASH1L ASXL2 ATAT1 ATE1 ATF7IP ATG12 ATG2B ATL2 ATOX1 ATP1B3 ATP5PO ATP6V0B ATRX ATXN7 AZIN2 B4GALT3 BACE2 BACH2 BAG3 BAIAP3 BANK1 BANP BATF3 BAZ1B BCAS3 BCL11B BCL2A1 BCL2L15 BCL3 BCL7A BCL9L BCO2 BEND3 BHLHE41 BICDL2 BID BIRC3 BLMH BLOC1S1 BLVRA BLVRB BMPR1B BMX BPI BRAP BRD7 BRD9 BRI3 BRK1 BST2 BTF3 BTG2 BTN3A1 BZW2 C1GALT1 C1QA C3AR1 C5AR1 CA2 CABP4 CACNB3 CADM1 CALM2 CALY CAMK4 CAMLG CAMP CAP1 CAPN12 CAPN2 CAPN7 CAPRIN2 CAPZA2 CARD16 CARF CARHSP1 CASP4 CASP7 CASP8AP2 CATSPERB CAV2 CC2D2B CCDC102A CCDC125 CCDC136 CCDC138 CCDC141 CCDC15 CCDC154 CCDC171 CCDC187 CCDC50 CCDC80 CCDC92 CCDC97 CCKBR CCL15 CCR1 CCR6 CCT4 CD14 CD177 CD19 CD1C CD22 CD274 CD276 CD300E CD300H CD300LB CD302 CD40LG CD5 CD59 CD6 CD68 CD79A CD79B CD93 CDC14B CDC16 CDC25B CDC7 CDHR2 CDK12 CDK4 CDK5RAP1 CDKN1B CEBPA CEBPB CENPQ CEP192 CEP20 CEP290 CEP295 CFAP263 CFD CFL2 CFP CHCHD1 CHCHD2 CHD1L CHD3 CHI3L1 CHML CHMP2A CHMP7 CHST2 CHSY1 CIAO2A CIMAP1B CIP2A CIRBP CKAP4 CKAP5 CKS2 CLDN15 CLEC16A CLEC4E CLIC4 CLK1 CLK4 CLMN CLMP CLPSL1 CLTA CMKLR1 CMTM2 CMTM3 CMTR2 CNIH4 CNOT2 COA3 COASY COL1A1 COL4A4 COLGALT1 COMMD10 COPB1 COPS5 COQ10A COX14 COX7B CPAP CPEB1 CPLANE1 CPSF4 CPVL CREB5 CREG1 CRIPT CRISP3 CRISPLD2 CROT CRTC1 CSF1 CSF1R CSF2RB CSF3R CSTA CTBP2 CTBS CTNNAL1 CTSB CTSG CTSL CTSS CTSZ CTU2 CUL7 CWF19L2 CXCL14 CXCL8 CXCR1 CYB5R5 CYBRD1 CYRIA CYSTM1 CYTIP DAB2 DAPK1 DBP DCAF15 DDRGK1 DDX17 DDX27 DDX39B DDX55 DEFA1B DEFB1 DEGS1 DENND11 DENND4B DES DGAT2 DGKQ DGKZ DHH DHRS7B DHX29 DHX35 DHX40 DICER1 DIO1 DLD DMAC1 DMXL1 DMXL2 DNAI2 DNAJB1 DNAJB4 DNAJC10 DNAJC15 DNAJC16 DNAJC24 DNAL1 DNASE2 DNER DOCK9 DOP1A DPEP2 DRC12 DRC5 DRC8 DUSP1 DYNC1I2 DYNLL1 DYNLRB2 DYSF EBAG9 EBF1 EFR3B EGFL7 EHD1 EIF2AK3 EIF3H EIF4B EIF5A2 ELFN2 ELMOD3 ELOVL1 ELOVL7 EMB EMC6 EME1 EMILIN2 EML3 EML4 ENDOD1 ENTPD5 EPAS1 EPB41 EPB41L3 EPC1 EPC2 EPHX1 EPN2 EPS15L1 ERCC4 ERCC6 ERICH1 ERP29 ESPN ESYT2 ETS1 ETV6 EVI2A EXOC5 FAM110A FAM217B FAM76B FAM78A FAM78B FAM89A FAM8A1 FAM91A1 FAR2 FASTK FASTKD1 FAU FAXDC2 FBRS FBXL14 FBXL5 FBXO24 FBXO25 FBXO31 FBXO34 FBXW2 FCER1G FCER2 FCGR1A FCGR2A FCGR2B FCHSD1 FCMR FCRL2 FCRLA FFAR2 FFAR4 FGR FHL1 FKBP14 FLOT1 FLT3LG FLVCR2 FN1 FNDC3A FOXJ3 FOXK1 FPGT FPR1 FPR2 FPR3 FSCN1 FTH1 FTL FUT7 FYCO1 G2E3 G6PD GABARAP GABARAPL1 GABBR1 GALR2 GARRE1 GATA3 GATAD2B GBP6 GCA GCC2 GCDH GDI1 GDNF GET4 GFPT2 GFRA1 GIGYF2 GIMAP1 GIMAP4 GIMAP8 GIT1 GK GLIPR2 GLMN GLRX GLUL GNB1L GNG10 GNG2 GNG5 GNGT2 GNLY GNS GORASP1 GPAA1 GPATCH4 GPATCH8 GPC1 GPER1 GPNMB GPR137B GPR20 GPR27 GPR55 GPRASP3 GPRIN3 GPSM1 GSK3B GSTO1 GSTT2B GSTZ1 GTF2B GTF2E2 GTF2H1 GTF2H4 GTF2H5 GTPBP1 GUCY1B1 GVQW3 GYPA GZMA GZMB GZMH H1-3 H2AC21 H2AC8 H2AJ H2BC12 H3C15 HACD2 HAPLN3 HAUS5 HAVCR2 HBA1 HBB HBM HCFC1 HDAC11 HDAC9 HEATR1 HEATR5B HECTD4 HELB HELZ2 HEMGN HEMK2 HERC1 HES1 HES6 HIGD1A HIP1R HLF HLTF HLX HMGB3 HMGCS1 HMOX1 HNRNPA0 HNRNPAB HNRNPUL2 HOPX HP HPS1 HSBP1 HSCB HSP90AA1 HSPA6 HTR5A HVCN1 ICAM3 ICE1 IDO1 IER5 IFFO1 IFFO2 IFI27 IFI27L2 IFI30 IFI6 IFIT3 IFNGR2 IGBP1 IGSF6 IKBKG IKZF4 IL10RA IL10RB IL12B IL13RA1 IL17RA IL1R1 IL23A IL33R IL6R IL7R IMMT INCENP INTS13 IPO13 IQCB1 IQGAP2 IRAK1BP1 IRF7 IRF8 ISCA1 ITFG2 ITGA5 ITGAM ITGB5 ITPKC IVD JAG1 JAKMIP3 JTB KANK2 KANSL1 KAT6B KAT7 KCNJ15 KCNJ2 KCNK13 KCTD14 KCTD17 KCTD18 KCTD2 KCTD20 KCTD9 KDM3A KDM5B KIAA0232 KIAA0408 KIAA0513 KIAA0825 KIAA1586 KIF20B KIF2A KIT KLC4 KLF1 KLF10 KLHDC1 KLHL17 KLHL2 KLRB1 KMT2A KPNA4 KRT222 L1CAM L3MBTL1 LAMP1 LAMP2 LAMTOR2 LAMTOR4 LAP3 LAPTM4A LARGE1 LAT LCN2 LCOR LDHA LDLRAD3 LDLRAP1 LEMD3 LENG1 LGALS3 LGMN LILRA1 LILRA2 LILRA3 LILRA4 LILRA5 LILRB1 LILRB3 LIMK2 LIPN LITAF LMO2 LMTK1 LOXHD1 LPCAT1 LPCAT2 LPL LRBA LRCH3 LRCOL1 LRIG2 LRMDA LRP10 LRRC25 LRRC43 LRRC56 LRSAM1 LRTM2 LSM11 LST1 LTA4H LTB4R LTBP1 LTBP2 LTBR LTO1 LURAP1 LY86 LY96 LYAR LYPLA1 MADD MAF MAFB MAGED2 MAMLD1 MAP1A MAP4 MAPK12 MAPK13 MAPK8IP1 MAPK8IP3 MAPT MARCKS MAST4 MATN2 MAU2 MBNL1 MBOAT7 MBTD1 MBTPS1 MCEMP1 MCM8 MCOLN2 MCRIP1 MCRS1 MCTP2 MDM4 MDN1 MED23 MEGF11 MEGF9 MEPCE MEST METRN METTL13 METTL14 METTL5 MFNG MFSD2B MGAT4B MGP MGST1 MIB1 MIDN MINK1 MIXL1 MME MNDA MNT MOCOS MOGS MPEG1 MPLKIP MPO MPP7 MPZL2 MRPL11 MRPL27 MRPL35 MRPL40 MRPL44 MRPL55 MRPS14 MRPS21 MRPS28 MS4A1 MS4A7 MSH2 MSI2 MSN MSRB1 MSS51 MTCH1 MTCL2 MTERF2 MTG1 MTHFS MTIF2 MTIF3 MTRR MTSS1 MVD MVP MX2 MYBBP1A MYCBP2 MYCL MYH14 MYL12A MYL12B MYL6 MYO18A MYO5C MYO9B MYT1L MZF1 NADK NAGK NAMPT NAP1L4 NAPRT NARS1 NBEA NBEAL1 NCF2 NCF4 NCR1 NDC80 NDFIP2 NDRG3 NDUFA11 NDUFA13 NDUFA9 NDUFB11 NDUFC2 NDUFS3 NDUFS8 NEBL NECTIN2 NEGR1 NEK3 NET1 NF2 NFAM1 NFE2 NGFR NHERF4 NHSL2 NIBAN1 NIBAN3 NID1 NINJ1 NKAP NLRP12 NMI NOC3L NOCT NOL11 NOL12 NOP9 NPC2 NPDC1 NPHP4 NPL NPR2 NR1H3 NSMF NSUN4 NUDC NUMA1 NUP93 NXF1 OAZ1 OGFRL1 OGG1 OGT OLR1 OMG ORM1 ORMDL3 OSBPL10 OSBPL9 P2RY13 PABPC4 PACS1 PADI4 PAFAH1B3 PAK3 PALM2AKAP2 PAN3 PANK3 PAQR9 PARP4 PARP9 PATZ1 PAX5 PBX1 PBX4 PCBD2 PCDHGA10 PCDHGB6 PCED1B PCMTD2 PCNT PCNX1 PDAP1 PDCD1LG2 PDE3B PDE7A PDE8B PDGFD PDIK1L PDLIM1 PDLIM7 PEAK3 PELI3 PEX13 PFDN5 PFKFB3 PGD PGLYRP1 PGM2L1 PGRMC2 PHTF1 PIAS2 PIEZO2 PIGM PIGQ PIK3C2B PIK3R2 PILRA PIM1 PIM2 PIP4K2C PITRM1 PKD2 PKIB PKP2 PLA2G7 PLAAT4 PLAC8 PLAGL2 PLBD1 PLCB2 PLCG2 PLEK PLEKHF2 PLEKHM2 PLGRKT PLLP PLPP5 PLSCR3 PLVAP PLXDC2 PLXNC1 PMM1 PNISR PNKD PNN PNOC POFUT1 POFUT2 POGLUT1 POLD2 POLDIP3 POLH POLM POLR2G POU6F1 PPA1 PPARGC1B PPFIBP1 PPM1F PPP1R3F PRAG1 PRCP PRDM2 PRDX1 PRDX5 PRKD3 PRP4K PRPF18 PRR12 PRR13 PRRT2 PRSS53 PRSS57 PRXL2B PSENEN PSMA1 PSMA4 PSMA7 PSMB3 PSMB7 PSMB8 PSMB9 PSMC4 PSME1 PSME2 PSME3IP1 PSPC1 PSTPIP2 PTAFR PTER PTGER3 PTGES3 PTMS PTP4A2 PTPA PTPDC1 PTPN9 PTPRE PTPRJ PXK PYCARD PYGL PYM1 QPCT QRICH1 R3HDM1 R3HDM2 R3HDM4 RAB11A RAB12 RAB20 RAB31 RAB32 RAB35 RAB3A RAB3D RAC1 RAD23A RAD50 RAD9B RALB RALGAPA2 RALGPS2 RANBP3 RAP1A RAPGEF1 RARA RASD1 RASGRF2 RASGRP3 RASL10A RBKS RBM22 RBM41 RBMX2 RCAN3 RDH12 REEP5 RER1 RERE REV3L RFNG RFX2 RGS12 RGS2 RHOH RHOT2 RHPN1 RILPL2 RIN2 RIPK3 RNASE2 RNASE4 RNASE6 RNASEK RNASET2 RNF13 RNF130 RNF141 RNF149 RNF220 RNF24 RNF43 RNPC3 ROCK2 RORA RPL12 RPL19 RPL21 RPL22 RPL26L1 RPL27 RPL36AL RPL8 RPL9 RPP30 RPS11 RPS27A RPS4X RPS4Y1 RPS5 RPS6KB2 RPS6KC1 RPS9 RRP1B RSAD1 RSBN1L RTKN2 RTL8B RUFY2 RUNDC3B RUSC2 S100A10 S100A11 S100A6 S100A8 S100A9 S100P SACS SAMD14 SAMD8 SAMD9L SAMHD1 SARDH SASH1 SAT1 SBF1 SCAF1 SCAF8 SCAPER SCEL SCN2A SCN3A SCN5A SDCBP SDHAF3 SEC61B SECTM1 SEL1L3 SELENBP1 SELENOF SEMA4B SEMA7A SENP3 SENP5 SEPSECS SEPTIN6 SEPTIN9 SERF2 SERINC1 SERPINA1 SERPINB1 SERPINB5 SERPINE1 SERPINE2 SESN3 SETD2 SETDB1 SF3A2 SF3B6 SFT2D1 SFXN2 SGSM3 SH2B1 SH2B2 SH2D1B SH3BGRL SHPRH SHROOM3 SIGLEC11 SIGLEC5 SIK1 SIRPB2 SKA2 SKAP2 SLAIN2 SLAMF1 SLC11A1 SLC16A1 SLC16A3 SLC19A2 SLC22A17 SLC25A2 SLC25A39 SLC30A7 SLC31A2 SLC35A5 SLC35E2B SLC37A3 SLC38A11 SLC39A13 SLC43A2 SLC44A2 SLC4A1 SLC7A7 SLC7A8 SLC8B1 SLFN12L SLFN5 SLX4IP SMARCC2 SMARCE1 SMC5 SMC6 SMIM10 SMIM10L2A SMIM30 SMPDL3B SMURF1 SNCA SNRNP70 SNRPD1 SNRPD2 SNX10 SNX19 SOAT1 SOD2 SORT1 SOWAHD SP140 SP4 SPAG1 SPATA45 SPCS3 SPDL1 SPHK1 SPI1 SPOCK2 SPON2 SPSB3 SPTAN1 SPTBN1 SQLE SQOR SREK1IP1 SRGN SRL SRSF10 SRSF5 SRSF6 SSPN SSR4 ST6GALNAC3 STAC3 STAT1 STAT3 STAU2 STIM1 STK16 STK3 STK38L STMN3 STRADA STRN STX1B STYK1 SUCNR1 SULF2 SUZ12 SYMPK SYN1 SYNE2 SYNE3 SYNRG SYTL4 SZT2 TAB3 TACR2 TAF10 TAFA5 TALDO1 TANC1 TARBP2 TAX1BP1 TBC1D16 TBXAS1 TCF3 TCF4 TCF7L1 TCF7L2 TCIRG1 TCP11L1 TCTN2 TDRD12 TEF TELO2 TEX2 TG TGFBI TGM4 THAP10 THBD THUMPD3 TIMP1 TJAP1 TKT TLE1 TLK1 TLR2 TLR4 TMCO6 TMED3 TMED8 TMEM131L TMEM156 TMEM161A TMEM167A TMEM191C TMEM213 TMEM267 TMEM273 TMEM41A TMEM51 TMEM59 TMEM79 TMEM80 TMEM86A TMPRSS5 TNFAIP2 TNFAIP6 TNFRSF10C TNFRSF1A TNFRSF1B TNFSF13B TNFSF14 TNK2 TNKS TNNC1 TNPO2 TOM1L2 TOMM5 TOP3B TOR1AIP1 TOR2A TOX2 TP53BP1 TP53I13 TP63 TPD52L2 TPPP TPST2 TRAF3 TRAK2 TRAM2 TRAPPC6A TRDMT1 TRIB2 TRIM16 TRIM58 TRIM7 TRMT10B TRMT13 TRMT44 TSC22D1 TSEN2 TSPOAP1 TSPYL2 TSTD2 TTC12 TTC14 TTLL11 TUBB2B TXN TXNRD1 TXNRD2 TYROBP UBA5 UBC UBE2B UBE2J2 UBE2L6 UBE3B UCHL3 UHRF2 UNC13D UNC5B UQCC3 USP22 USP32 USP40 USP45 USP48 USP5 UTP3 VAMP5 VAMP8 VAT1 VCAN VDR VIM VMO1 VOPP1 VPS51 VPS8 VWC2L WARS1 WDFY3 WDFY4 WDR4 WDR44 WDR48 WDR54 WDR62 WDR93 WHAMM WIZ WLS WNK1 WRN WWC3 XBP1 XKRX YKT6 YY2 ZBTB24 ZBTB32 ZBTB37 ZBTB39 ZBTB47 ZC3H11A ZC3H12D ZC3H14 ZC3H6 ZC3HAV1 ZCCHC7 ZDHHC16 ZDHHC21 ZDHHC24 ZFP64 ZFPL1 ZFPM2 ZFYVE9 ZHX1 ZKSCAN4 ZNF121 ZNF17 ZNF19 ZNF225 ZNF280D ZNF292 ZNF335 ZNF35 ZNF397 ZNF398 ZNF45 ZNF496 ZNF510 ZNF518B ZNF521 ZNF528 ZNF544 ZNF551 ZNF554 ZNF564 ZNF568 ZNF596 ZNF621 ZNF646 ZNF664 ZNF691 ZNF697 ZNF709 ZNF71 ZNF8 ZNF891 ZNG1A ZNHIT1 ZNRF2 ZSCAN20 ZSCAN32

Column: pnas.2105803118.sd02.xlsx-Dataset_S2-Dataset_S2_-_Genes_differentially_expressed_in_peripheral_blood_mononuclear_cells_during_Juvenile-Partnered_SIP_day_2_vs_baseline
Genes (1760): AACS ABAT ABCA6 ABCF1 ABCF2 ABCG1 ABI2 ABL2 ABLIM1 ABR ABRACL ACADVL ACER3 ACO1 ACOD1 ACOT13 ACOT7 ACP5 ACTG1 ACTL7B ACVR1C ACVR2A ADA ADAM9 ADCY7 ADD3 ADGRG1 ADGRG5 ADORA2B AFF3 AFG2A AGBL2 AGBL3 AGBL5 AGGF1 AGL AGO2 AGPAT2 AGPAT5 AGR3 AGTPBP1 AHCTF1 AHDC1 AHSP AIF1 AK2 AKAP10 AKAP13 AKAP7 AKAP9 AKT3 ALAS2 ALDH2 ALG5 ALKBH7 ALMS1 AMFR AMT ANAPC11 ANAPC5 ANK1 ANK3 ANKRD11 ANKRD12 ANKRD24 ANKRD27 ANKRD28 ANKRD34A ANKRD44 ANKRD6 ANKZF1 ANXA2 ANXA5 AP1S1 AP2A2 APC APOBEC3A APOL2 APOOL APPL1 APRT AQP1 ARB2A ARFGEF1 ARFGEF2 ARGLU1 ARHGAP21 ARHGAP24 ARHGAP31 ARHGAP5 ARHGEF12 ARHGEF18 ARHGEF39 ARID1B ARID4A ARID4B ARID5A ARID5B ARL10 ARL14EP ARL8B ARMC1 ARMCX4 ARMH2 ARPC1B ARPC2 ARPC5 ARRDC3 ASAH1 ASB2 ASH1L ASPH ASXL1 ATAD5 ATF6 ATG12 ATG13 ATG3 ATM ATOSA ATOX1 ATP1B3 ATP5F1A ATP5F1C ATP5F1E ATP5MC1 ATP5MF ATP5MG ATP5MJ ATP5MK ATP5PD ATP5PF ATP5PO ATP6V0B ATP6V0E1 ATP6V1H ATR ATRX ATXN1 ATXN3 ATXN7 ATXN7L1 AVPI1 B2M B4GALT4 B4GALT7 B9D2 BACE2 BACH2 BAIAP3 BANK1 BATF BAX BAZ1B BBC3 BBX BCAS3 BCL11B BCL2L11 BCL3 BCL7A BCL9L BCLAF1 BDP1 BICD2 BIRC3 BIRC6 BLCAP BLM BLNK BLOC1S1 BLTP1 BLTP2 BLTP3B BLVRB BMP2 BMPR2 BNIP2 BOD1 BOLA1 BOLA2B BPGM BPHL BPTF BRD10 BRD4 BRD7 BRD9 BRI3 BRI3BP BRWD1 BST2 BTAF1 BTBD3 BTBD7 BTBD9 C1QB C1QC C2CD2 C5AR1 CA1 CACFD1 CACNA1A CACNA2D4 CALHM2 CALHM6 CALM2 CAMK4 CAPRIN2 CARD16 CASK CASP7 CASP8 CASP8AP2 CAST CATSPERZ CAVIN2 CBFA2T2 CBS CCDC141 CCDC15 CCDC163 CCDC50 CCDC59 CCDC66 CCDC88A CCL20 CCL5 CCNI CCR6 CCT3 CD160 CD19 CD1C CD22 CD247 CD274 CD300H CD36 CD3D CD48 CD52 CD58 CD6 CD63 CD79A CD79B CD84 CD86 CDC25B CDC26 CDC73 CDK12 CDK13 CDK14 CDKN1C CDKN2D CDON CDV3 CEACAM3 CEBPB CELF1 CELF2 CENPC CENPF CENPO CENPV CEP120 CEP135 CEP162 CEP170 CEP350 CEP57 CEP85 CEP89 CETP CFL2 CFP CGNL1 CHCHD1 CHCHD2 CHD1 CHD2 CHD3 CHD7 CHD8 CHD9 CHERP CHIC2 CHMP2A CHMP7 CHST12 CHST2 CHSY1 CIAO1 CIDEC CIITA CIMAP1B CIRBP CISD3 CKLF CKS1B CKS2 CLDN15 CLEC12A CLEC2L CLIC4 CLIP1 CLK1 CLK2 CLN3 CLPP CLPX CLTA CMC1 CMIP CMSS1 CMTM3 CNGA1 CNIH4 CNOT2 CNPY2 CNST CNTRL COA3 COL15A1 COL5A1 COLGALT1 COMMD6 COMMD8 COPB1 COPE COPS2 COPS7A COPS9 CORO6 COX11 COX14 COX4I1 COX5A COX6B1 COX7B COXFA4 CPAP CPLANE1 CPSF2 CPSF6 CREBBP CREBRF CREG1 CRIP1 CRISP3 CRLS1 CRNKL1 CRY2 CRYBA4 CRYBG3 CSNK1G1 CSNK1G3 CSPP1 CST7 CSTB CTPS1 CTRL CTSB CTSD CTSL CUL9 CXCL9 CXCR5 CYBRD1 DAAM1 DAG1 DBI DCAF10 DCAF16 DCAF7 DCK DCTN4 DCTN5 DCUN1D4 DCXR DDIT4 DDX11 DDX17 DDX21 DDX39B DDX41 DDX59 DEFA1B DEGS1 DENND4A DENND5B DENND6A DGKA DGKD DGKE DHRS7 DHRS9 DHRSX DHX15 DHX29 DHX57 DIAPH2 DICER1 DIP2A DIRAS2 DLGAP5 DMAP1 DMTN DMXL1 DNAI7 DNAJA1 DNAJC18 DNAJC19 DNAJC6 DNAL1 DOC2B DOCK10 DOHH DOP1A DOP1B DPM1 DPM3 DPY30 DRAP1 DRG1 DST DSTYK DUSP19 DUSP5 DYNC2LI1 DYNLL1 DZANK1 E2F5 E2F6 EBF1 EBLN2 EBP EBPL EEF1A1 EEF1AKMT1 EEF1D EEF2 EEIG1 EFCAB8 EGFL8 EGR1 EIF1 EIF3A EIF3H EIF3I EIF3K EIF4G1 EIF4G3 EIF5A ELANE ELAVL1 ELMOD2 ELOB ELOC ELP2 ELP5 EMB EMC4 EMG1 EML4 EMSY ENO2 ENPP4 ENTPD4 EOMES EP400 EPB41 EPB41L2 EPG5 EPM2AIP1 EPRS1 ERCC6 ERCC6L2 ERH ERO1A ERO1B ESR1 ETFBKMT EVI2B EVI5 EXOC6 EXOSC3 F12 F5 FAHD1 FAM110A FAM162A FAM20B FAM229A FAM3A FAM3C FANCE FANCM FAU FBXO25 FBXO7 FBXW11 FBXW2 FBXW7 FCER1G FCER2 FCMR FCRL1 FCRL2 FCRL5 FCRLA FDFT1 FDXR FECH FER1L5 FERMT3 FGD6 FGFBP3 FGFR4 FGL2 FGR FHOD1 FLRT1 FLVCR2 FLYWCH2 FOXD1 FOXK1 FOXN3 FOXO3 FPR1 FPR3 FRA10AC1 FRAT1 FRMPD3 FSIP1 FTH1 FTL FTSJ1 FUBP1 FXN FZD5 FZD8 GAA GABARAP GABARAPL1 GABBR1 GALNT7 GAREM1 GATAD2B GATD3 GCC2 GCNT2 GEN1 GFM2 GGA2 GGCT GGNBP2 GIGYF1 GIGYF2 GIMAP4 GIMAP5 GIT2 GLG1 GLIPR2 GLOD5 GMFG GMPR2 GNG5 GNGT2 GNLY GOLGA2 GOLGA4 GOSR1 GPATCH8 GPCPD1 GPR107 GPR137B GPR155 GPR183 GPR21 GPR35 GPR52 GPRASP1 GPRIN3 GPS1 GPSM1 GPSM3 GRAP2 GSK3B GSPT1 GSR GTF2A2 GTF2H5 GTF2I GTF3C2 GTPBP4 GUCY1B1 GUK1 GYPA GZF1 GZMA GZMB GZMH GZMK H2AJ H2AX HACD2 HAUS6 HBA1 HBB HBG2 HBM HCK HCST HDAC10 HEATR1 HELZ HEMGN HERC1 HERPUD1 HIC2 HIGD2A HIKESHI HINT2 HIPK1 HIRA HIVEP1 HLTF HNRNPH1 HNRNPU HOMER3 HOPX HOXA10 HPRT1 HPSE HSBP1 HSDL2 HSPA1A HSPA4L HSPA8 HSPA9 HTATSF1 HTRA4 HTT HUWE1 HVCN1 HYPK IBTK ICA1L ICE1 IDH1 IER3 IER5L IFI27 IFI27L2 IFI6 IFNAR1 IGSF6 IKBKG IKZF1 IKZF3 IL10RA IL2RB IL7R IMMP1L ING3 INO80D INTS1 INTS5 INTS6 IPO8 IPO9 IQGAP2 IQSEC1 IRAG2 IRF2 IRF6 ISCA1 ITFG2 ITGA1 ITGB3BP ITPR2 ITSN2 JADE1 JADE2 JAML JARID2 JMJD1C JMJD6 JRK JTB JUND KANSL1 KANSL1L KAT6B KAT7 KBTBD8 KCTD9 KDM2A KDM4B KDM5B KHDRBS3 KIAA0040 KIAA0825 KIAA1217 KIAA1958 KIAA2013 KIDINS220 KIF20B KIF2A KIFC2 KIN KISS1R KIT KLC2 KLF1 KLF12 KLF3 KLHDC1 KLHL17 KLHL4 KLRB1 KLRC1 KLRC3 KLRD1 KMT2A KMT2C KMT2D KMT2E KMT5B KNL1 KPNA3 KRT10 KRTCAP2 KYAT3 KYNU LAGE3 LAMTOR1 LAMTOR4 LANCL2 LAPTM4A LCMT1 LCN2 LCOR LDLRAP1 LEMD3 LETMD1 LGALS3 LGMN LILRA5 LILRB1 LIMCH1 LINGO1 LIPA LIPE LIPM LIPN LMAN2 LMBRD2 LONP2 LPP LRATD2 LRFN3 LRP8 LRPAP1 LRRC20 LRRC25 LRRC49 LRRC58 LRRC63 LRRC69 LRRK2 LRTM3 LSM4 LSM7 LST1 LTA LTA4H LTBR LUC7L3 LY6E LY75 LYRM2 LYSMD2 LYST MAB21L3 MAD2L2 MAFB MALSU1 MALT1 MAML2 MAN1A1 MAN1A2 MAN2A1 MAN2B2 MAP2K3 MAP2K7 MAP3K1 MAP3K14 MAP3K2 MAP3K21 MAP4K1 MAP4K4 MAP4K5 MAP7 MARCHF1 MAST4 MAU2 MAVS MBD5 MBIP MBLAC2 MBNL1 MCRIP1 MCRS1 MDM2 MDM4 MDN1 MED13L MED23 MED25 MED26 MEF2C MEIG1 MEPCE METRN METRNL MEX3A MFHAS1 MFN1 MGA MGAT1 MGME1 MGST3 MIA3 MIB1 MICOS10 MIMS2 MIOS MIS18BP1 MKKS MKRN2 MLLT3 MLXIP MOGAT2 MON1B MON2 MORC3 MORN4 MPI MPLKIP MPO MPZL2 MRI1 MRPL11 MRPL14 MRPL17 MRPL23 MRPL36 MRPL43 MRPL51 MRPL52 MRPL57 MRPS23 MS4A1 MS4A7 MSH3 MSI2 MSL2 MSMO1 MSN MSRA MSRB1 MSS51 MTAP MTCH1 MTCH2 MTCL2 MTDH MTF2 MTHFR MTIF2 MTMR9 MTR MXI1 MYADML2 MYB MYCBP2 MYL12A MYL12B MYL6 MYLIP MYO1C MYO5A MYO9A MYO9B MZF1 N4BP2 NAA35 NAA38 NADSYN1 NAP1L4 NARS1 NAXE NBAS NBEA NBN NCALD NCAM1 NCBP2 NCDN NCKAP1L NCOA3 NCOA7 NCR3 NDRG1 NDUFA12 NDUFA2 NDUFA6 NDUFA7 NDUFAB1 NDUFB1 NDUFB11 NDUFB4 NDUFB6 NDUFB7 NDUFC1 NDUFC2 NDUFS3 NDUFS5 NDUFS6 NEDD4 NEDD4L NEK1 NEK9 NELFE NEMF NFATC2 NFIA NFIX NFKB1 NFKBIE NHLRC2 NIPAL3 NIPBL NKTR NLE1 NLN NME1 NOAZFP NOL10 NOP10 NOSTRIN NPC2 NPEPPS NPFF NPM3 NR1D1 NR2C2 NR6A1 NRARP NRIP1 NSD1 NSD3 NSMCE2 NSUN2 NT5DC1 NUCB1 NUDC NUDT14 NUDT16 NUP188 NUP205 NXT1 OAS1 OAZ1 OGA OGT OLFM4 OLFML2A OLIG1 OLR1 ORAI1 ORC3 OSBPL10 OSBPL2 OSGEPL1 OSM OST4 OSTM1 OTUD7A OXR1 OXSM P2RX5 P2RY2 P2RY6 P3H1 P4HB PA2G4 PABIR3 PABPC1 PABPC1L PADI2 PAG1 PALM2AKAP2 PAN3 PAQR7 PAQR9 PARG PARL PARP9 PATJ PAWR PAX5 PBRM1 PBX1 PCDHGC3 PCED1A PCED1B PCGF6 PCIF1 PCM1 PCMTD2 PCNT PCNX2 PCSK7 PDCD6 PDE3B PDE7B PDE8A PDGFA PDLIM7 PDPK1 PDPR PDXK PDZD8 PEF1 PEPD PER2 PET100 PEX1 PEX26 PFDN4 PFDN5 PFN1 PGBD1 PGGHG PGK1 PGLS PGM2L1 PGM3 PHACTR2 PHB1 PHF3 PHF5A PHIP PIAS2 PIGN PIH1D1 PIK3C2A PIK3R4 PIKFYVE PIP4P1 PITPNM1 PKN2 PLA2G4B PLAC8 PLCB2 PLCG2 PLCL2 PLEKHA3 PLEKHA5 PLEKHG1 PLEKHM2 PLK1 PLSCR3 PLVAP PLXDC1 PMM2 PMP22 PMPCB PNISR PNMT PNN PNOC POGLUT1 POGZ POLA2 POLE3 POLE4 POLK POLM POLR1D POLR2E POLR3D POMP PPFIA2 PPIA PPIB PPIG PPIH PPIL4 PPIP5K2 PPM1A PPM1F PPM1G PPME1 PPP1R10 PPP1R3E PPP2R3C PPP2R5A PPP3CB PRAG1 PRDM8 PRDX5 PRELID1 PRF1 PRIMPOL PRKCB PRKD3 PRKX PRMT9 PRP4K PRR14L PRRC2A PRRC2C PRRT2 PRSS57 PSENEN PSMA2 PSMA5 PSMA7 PSMB10 PSMB4 PSMB6 PSMB8 PSMB9 PSMD1 PSMD13 PSME1 PTGDR2 PTK2B PTMA PTOV1 PTPRC PTRHD1 PTTG1IP PWP1 PWWP2A PYCARD QSER1 R3HDM2 R3HDM4 RAB11FIP2 RAB14 RAB23 RAB30 RAB32 RAB3A RAB3GAP2 RAB40AL RAB44 RABGAP1 RABGAP1L RABL2B RACK1 RAD23A RAI1 RALA RALGAPA1 RALGPS2 RAMP1 RAMP2 RANBP10 RAP1B RAP1GDS1 RAP2C RASA1 RASGRP3 RASL10A RASSF2 RASSF7 RBAK RBBP6 RBL2 RBM41 RBM43 RBM8A RBMX RBSN RBX1 RC3H1 RCAN3 RCBTB1 RDH12 RECQL REV3L RFC3 RFX1 RGS3 RHBDD2 RHEB RHOA RHOB RHOT1 RICTOR RIDA RIF1 RILPL2 RIN1 RIPOR2 RNASE4 RNF114 RNF141 RNF146 RNF149 RNF19A RNF19B RNF26 RNF7 RNFT1 RNPC3 ROCK1 ROCK2 ROMO1 ROR2 RORA RORC RPL10 RPL10A RPL12 RPL13 RPL13A RPL15 RPL17 RPL18A RPL19 RPL22 RPL23 RPL24 RPL26 RPL27 RPL27A RPL29 RPL30 RPL32 RPL35 RPL35A RPL36AL RPL38 RPL41 RPL7A RPL8 RPLP2 RPRD2 RPS10 RPS11 RPS12 RPS16 RPS17 RPS18 RPS19 RPS23 RPS24 RPS25 RPS27 RPS27A RPS27L RPS28 RPS4Y1 RPS4Y2 RPS5 RPS6KA5 RPS6KB1 RPS6KB2 RPS8 RPS9 RRAGB RSF1 RSPH9 RTF2 RTKN2 RTP4 RUBCNL RUFY1 RUFY3 S100A10 S100A11 S100A4 S100A6 S100A8 S100P S1PR5 SAFB2 SAP130 SART3 SAT1 SBNO1 SCAF1 SCAF11 SCAF8 SCAMP2 SCAMP4 SCAPER SCLT1 SCML4 SCN2A SCNM1 SDAD1 SDF2L1 SEC11C SEC14L2 SEC61B SEC61G SECISBP2L SELENBP1 SELENOH SELENOP SELENOS SELL SEM1 SEMA3C SEMA4B SEMA4C SENP5 SENP6 SEPTIN2 SEPTIN6 SERF2 SERP1 SERPINB1 SERTAD2 SERTAD3 SESN3 SET SETBP1 SETD1B SETD6 SETX SF3B2 SF3B5 SFMBT1 SGF29 SGMS1 SH2B3 SH2D1B SH3BGRL3 SHISA5 SHPRH SHROOM1 SIDT2 SIGLEC11 SIGLEC12 SIGMAR1 SKAP1 SKI SKP1 SLAIN2 SLAMF1 SLAMF6 SLC10A3 SLC11A1 SLC12A6 SLC15A2 SLC16A1 SLC18B1 SLC23A1 SLC25A20 SLC25A28 SLC25A37 SLC25A39 SLC2A1 SLC35F2 SLC39A10 SLC44A5 SLC4A1 SLC4A2 SLC4A7 SLC66A2 SLC9A5 SLF1 SLFN12L SLK SMAD3 SMARCA2 SMARCA5 SMARCC2 SMC6 SMCHD1 SMIM13 SMIM14 SMIM26 SMIM5 SMIM7 SMKR1 SMPD3 SNAPIN SNCA SNRK SNRNP70 SNRPA SNRPD1 SNRPD2 SNRPE SNRPF SNX13 SNX14 SNX19 SNX20 SNX25 SNX5 SOBP SOCS1 SOD1 SOD2 SON SOX12 SOX5 SP1 SP110 SP140 SP140L SPAST SPATA1 SPATA33 SPCS1 SPCS3 SPDYC SPECC1 SPECC1L SPEN SPG11 SPG7 SPINK2 SPIRE1 SPIRE2 SPN SQOR SREK1 SRI SRP9 SRPK2 SRSF10 SRSF11 SRSF4 SRSF6 SSNA1 SSPN SSR1 SSR3 SSR4 SSU72 ST3GAL1 ST6GALNAC5 STAC STAG2 STAM STIM2 STK16 STK38L STK4 STOML2 STRBP STRN3 STX10 STX17 SUB1 SUCO SUFU SUPT20H SURF4 SUZ12 SV2A SVIP SWAP70 SYN1 SYNE1 SYNE2 SYNGAP1 SYNGR2 TACC1 TACC3 TAF15 TAF5 TBC1D15 TBCA TBXAS1 TCF12 TCF4 TCF7L2 TCIRG1 TCL1A TDRKH TEK TERF2 TFB1M TFDP2 TGFBI THAP12 THBD THG1L THOC6 THSD1 TIAM1 TIGD2 TIGIT TIMM17B TIMP1 TIPE2 TLN2 TLR8 TLR9 TM6SF1 TMBIM4 TMBIM6 TMCO1 TMED3 TMED8 TMEM102 TMEM131 TMEM131L TMEM150A TMEM161B TMEM219 TMEM223 TMEM244 TMEM256 TMEM258 TMEM259 TMEM37 TMEM50A TMEM59 TMEM63A TMEM70 TMEM80 TMEM8B TMOD1 TMSB10 TMSB15A TMSB4X TMUB1 TMX3 TNF TNFRSF25 TNFSF10 TNFSF8 TNK1 TNNT3 TNPO2 TNRC6A TNRC6B TOGARAM1 TOMM22 TOMM7 TOP3A TOPBP1 TOPORS TOR1AIP1 TOX TOX4 TP53BP1 TP53INP1 TPCN1 TPD52L2 TPM2 TPP2 TPPP TPR TPRG1 TPST2 TRA2A TRAF1 TRAF4 TRAK2 TRAPPC5 TRERF1 TREX2 TRIB2 TRIM14 TRIM23 TRIM37 TRIM38 TRIM52 TRIM58 TRMT112 TRMT13 TRMU TRPM7 TRPS1 TRPV1 TSC1 TSHZ2 TSPAN14 TSPO TTC12 TTC14 TTC19 TTC3 TTC32 TTN TUBA1A TUT4 TUT7 TXN TYMS TYROBP U2AF1 U2SURP UBA6 UBALD2 UBC UBE2B UBE2D4 UBE2F UBE2R2 UBE3A UBE3B UBL5 UBR2 UBR3 UBR4 UBXN2B UBXN4 UIMC1 UQCC3 UQCR11 UQCRH USP11 USP15 USP16 USP22 USP33 USP34 USP37 USP44 USP47 USP48 USP53 USP7 USP9Y UTP4 UTRN UTY UXT VAMP5 VAMP8 VAT1 VEZF1 VEZT VIPR1 VMAC VMO1 VPS11 VPS13C VPS18 VRK2 VWA8 WASHC4 WDFY2 WDFY4 WDR1 WDR11 WDR3 WDR37 WDR53 WDR77 WIF1 WIPF2 WNK1 WRN WWC1 WWC3 WWP1 WWTR1 XCL1 XIAP XIRP2 XKRX XPA XPO4 YIPF4 YPEL1 YPEL2 YPEL3 YTHDC1 YWHAH YY1 ZAR1 ZBTB18 ZBTB21 ZBTB25 ZBTB35 ZBTB44 ZC2HC1A ZC3H12C ZC3H13 ZC3H15 ZCCHC10 ZCCHC7 ZCCHC9 ZDBF2 ZDHHC21 ZEB2 ZFC3H1 ZFHX3 ZFP41 ZFP62 ZFP92 ZFR ZMAT1 ZMYM5 ZMYM6 ZMYND11 ZMYND8 ZNF106 ZNF114 ZNF16 ZNF181 ZNF182 ZNF277 ZNF292 ZNF296 ZNF318 ZNF331 ZNF334 ZNF337 ZNF383 ZNF410 ZNF445 ZNF512 ZNF528 ZNF613 ZNF615 ZNF619 ZNF638 ZNF644 ZNF653 ZNF655 ZNF667 ZNF689 ZNF704 ZNF75A ZNF800 ZNF805 ZNF827 ZNF84 ZNRD2 ZRANB1 ZRANB3 ZSCAN12 ZSCAN16 ZSCAN20 ZSCAN5A ZSCAN9 ZSWIM5 ZSWIM7 ZSWIM9 ZUP1
